Gene lists read by software from the paper's tables and supplementary files (Rummagene). Names were converted to human gene symbols, whatever the organism studied; row order is not kept.

Genes (226): ATP8B4 STK17B HBD CCL4L2 SPDYC DDC MMP12 MNDA TMEM26 RHAG PLEK KIF12 HOXA3 RTP3 CD300A GCSAML H1-1 JAML SMPX SLCO1B1 CLC FCGR3A CDX4 MYCN CCL21 MBLAC1 SLC24A2 TAC3 TRAF3IP3 H1-3 MYBPC2 MAF CRYBB1 ADGRG3 NPIPB15 LCN2 MYH14 TESPA1 ASIC1 TSPAN32 CDC50B FOLR2 NRXN2 PIK3AP1 MYB SPINK4 GALNT17 CD53 GOT1L1 GLP1R NNMT ATOH7 FGL1 RPH3A PGLYRP4 TDRD9 HTR3C CLVS2 ST8SIA3 CCR1 ADM2 CNR2 DCAF8L2 ICOS PTPRO GAL HCK SEZ6L PTPN22 MPZL2 PDGFC HOXC4 MRGPRX2 FGF9 NCR1 CD3E VNN2 HBQ1 CYBB CXCL5 HOXA6 EFHC2 MAP3K5 RTL4 NFE2 ART5 AKR1C8 DAO MAGEA4 TIMD4 ST18 IKZF1 SYNGR3 LDB3 CLEC10A NECAB2 HLF RAB27B ENHO CFH HBA2 ANKRD18B GRAP2 ANGPT1 SIGLEC14 CRPPA KRT222 BPI PTX3 AICDA IRX3 CD3G DYDC2 CD86 DAW1 SPI1 CRYBA4 DCAF12L2 NRXN3 NXF3 HBG2 ATP12A MS4A3 NCF4 CALCA FMO3 RNASE2 TMEFF2 CADM3 TREM2 HDC SPN TUBAL3 CLDN10 TREML4 TERT ADGRE2 SCGN DNMT3L SLITRK5 SLC6A2 FXYD7 CBFA2T3 GAD1 PDZK1IP1 PPP3R2 EXPH5 PTPRC NTS CST2 SLCO4A1 TESMIN PPP1R14C CCDC74B SPINK2 CPA3 EPX CD33 ARHGAP15 CATSPERT ANKRD55 APOBEC3G CT83 SMIM24 SLC13A2 SLA2 AKR1C4 TREML1 GFI1 NKG7 RUNX1 GAPT SLC1A6 CPB1 MIA2 SFRP5 GSTM5 RGS18 PAX8 NRAP PAX4 HBB IL34 SLC32A1 ADRA2A MCEMP1 RXFP1 CCR3 TYROBP IZUMO2 LAIR1 XCL2 ITGAL SOST GPR84 PI16 S100B SAMSN1 HPGDS HBA1 MS4A12 CD69 MINAR2 CDH19 ACKR1 PF4 MPO MARCHF2 DCAF5 TMPRSS2 SGCA KCNN4 CYTIP SOSTDC1 F13A1 CSF1R SLC22A16 LYZ SERPINF2 GPR83 P2RY14 GFI1B WDR72 BTK ZDHHC19 PRR9
Column: EMS143927-supplement-Supplementary_Tables.xlsx-Table_6C-Unnamed_18

Paper: PMC9109599 (part 4 of 4)
